Source: Rummagene, which extracts columns of genes from supplementary tables. Genes are given as human symbols even where the study used another organism, and not in the table's order.

Genes (56): ABCA1, ANGPTL8, AP1G1, APOA4, APOA5, APOB, APOC1, APOC3, APOE, BCL7B, BUD13, C16orf46, CERT1, CETP, CPS1, DAGLA, DMGDH, DOCK6, DOCK7, FADS1, FADS2, FADS3, G6PC2, GCKR, GRAP, HP, HPR, KCNQ1, KIAA2013, LIPC, LIPG, LMO1, LPL, LRRC14B, MGAM, MLXIPL, MTHFR, MYRF, NECTIN2, PAFAH1B2, PAH, PCIF1, PKD1L3, PLTP, PMFBP1, PYROXD2, SIK3, SLC16A10, SLC5A10, SLC7A6, SNX17, SYT7, TAGLN, TOMM40, ZNF335, ZPR1
Column: mmc7.xlsx-ST6-Unnamed_39

Genes (67): ABCA1, ABO, ANGPTL8, AP1G1, APOA4, APOA5, APOB, APOC1, APOC3, APOE, AQP9, ARG1, ATG4C, BCL7B, BUD13, C16orf46, CERT1, CETP, CPS1, DAGLA, DMGDH, DOCK6, DOCK7, FADS1, FADS2, FADS3, FTH1, FZD9, G6PC2, GCKR, GRAP, HLA-DRB1, HOMER1, HP, HPR, KCNQ1, KIAA2013, LIPC, LIPG, LMO1, LPL, LRRC14B, MGAM, MLXIPL, MOGAT2, MTHFR, MYRF, NECTIN2, PAFAH1B2, PAH, PCIF1, PKD1L3, PLTP, PMFBP1, PYROXD2, RAB3IL1, SIK3, SLC16A10, SLC5A10, SLC7A6, SNX17, SYT7, TAGLN, TOMM40, TRIB1, ZNF335, ZPR1
Column: mmc7.xlsx-ST6-Unnamed_43

Genes (34): ABCA1, ABO, ANGPTL3, ANGPTL8, APOB, APOC1, APOE, ARG1, CETP, CPS1, DGAT2, DMGDH, G6PC2, GCKR, GCSH, HMGCR, HP, KCNQ1, LIPC, LIPG, LMO1, LPL, LRRC14B, MGAM, MLXIPL, MTHFR, PAH, PLTP, PPM1K, PYROXD2, SLC16A10, SLC5A10, SLC7A6, TRIB1
Column: mmc7.xlsx-ST6-Unnamed_44

Genes (42): ABCA1, ANGPTL8, AP1G1, APOA5, APOB, APOC1, APOC3, APOE, BCL7B, C16orf46, CERT1, CETP, CPS1, DMGDH, DOCK6, DOCK7, FADS1, FADS2, FADS3, G6PC2, GCKR, HP, HPR, KCNQ1, LIPC, LIPG, LMO1, LPL, LRRC14B, MLXIPL, MTHFR, MYRF, PAH, PCIF1, PMFBP1, PYROXD2, SLC16A10, SLC5A10, SLC7A6, SNX17, TOMM40, ZNF335
Column: mmc8.xlsx-ST7-Unnamed_12

Genes (490): A2M, ABCA1, ABCA6, ABCA8, ABCA9, ABCB11, ABCB8, ABCC6, ABCG8, ABO, ACACB, ACADM, ACOT11, ACSS1, ACSS2, ADAM15, ADCY5, ADGRV1, AFF1, AGBL2, AHSG, AKR1C4, AKT1, ANGPTL4, ANGPTL8, ANKDD1B, ANKH, ANXA9, APOA1, APOA2, APOB, APOC1, APOC4, APOE, APOH, AQP9, ARHGAP1, ARHGAP10, ARHGEF3, ARID1A, ARID4A, ARL15, ARMC2, ARMH3, ASAP3, ASGR1, ASH1L, ASXL2, ATP4A, ATXN2, B4GALNT3, BAIAP2L1, BCAS3, BCAT2, BCL11A, BCL7B, BLTP3A, BMAL1, BMP8A, BPTF, BRAP, BRCA2, BRWD1, BSN, BUD13, C10orf88, C4orf17, CACNA1S, CCDC38, CCND2, CDA, CDH1, CDKAL1, CDPF1, CELSR2, CEP112, CERS2, CETP, CHLSN, CLCN6, CLPTM1, CLTCL1, CMIP, CMTM6, CNPY2, CNPY3-GNMT, COBLL1, COG5, COLEC11, CP, CPS1, CPT1A, CR1, CSNK1G3, CTSB, CTSS, CYP26C1, CYP2A6, CYP2W1, CYP7A1, DAB2, DAG1, DAGLB, DBT, DDX56, DEF6, DEPDC5, DGKQ, DLG4, DMTN, DNAH1, DNAH10, DNAH11, DNAJC13, DOCK6, DOCK7, DOK7, DPEP1, DRC12, DUS2, DVL2, EEPD1, EHBP1, EHBP1L1, EIF5A, ELOVL6, EPHB4, ERLIN1, ETV5, EXOC6, EYA1, EYA4, FADS1, FADS2, FAF1, FAM117B, FAM227A, FAM234A, FAM53B, FARP2, FBRSL1, FBXL20, FDFT1, FIZ1, FOXN3, FOXO3, FRK, FUT2, G6PC2, GABBR1, GALNT2, GAS6, GATA4, GBF1, GCK, GCKR, GCSH, GFI1B, GIGYF1, GIP, GIPC2, GKAP1, GLDC, GLIS3, GLP1R, GLS2, GLTPD2, GLUD1, GP6, GPAM, GPATCH3, GPCPD1, GPN2, GPR180, GRB10, GSK3B, GSTA1, GSTA5, GSTM1, GYS2, H2BC4, HAVCR1, HCAR2, HDAC5, HDHD5, HDLBP, HFE, HGFAC, HIC1, HK1, HMGCR, HNF1A, HNF4A, HNRNPK, HOXD11, HPR, HRG, HSD17B14, HYOU1, IKZF1, ILDR1, ILRUN, IMPA2, INO80, INS-IGF2, INSIG2, INSR, ITGA1, ITIH3, ITPR1, ITPR2, IZUMO1, JAZF1, JMJD1C, KALRN, KANK3, KCNK17, KCTD10, KDELR3, KIF27, KLRG1, KPNB1, L3MBTL3, LARP4B, LCT, LDHA, LILRB5, LIMA1, LIPC, LIPG, LMF1, LMO1, LPA, LPL, LRP2, LRRC14, LRRC36, MACO1, MADD, MAFF, MAMSTR, MAP1A, MARCHF8, MAST3, MAU2, MBD5, MCM6, MED24, MGMT, MIDEAS, MLXIP, MLXIPL, MMAB, MPP2, MPP3, MSL2, MTARC1, MTHFR, MTTP, MVK, MYLIP, MYO1F, MYO1H, MYRF, NAGLU, NCOR2, NDOR1, NDRG2, NEIL2, NF1, NFATC1, NFATC3, NINJ1, NISCH, NME7, NPEPPS, NR1H3, NRBF2, NRG4, NSF, NUDC, NYNRIN, OPRL1, OXCT1, P2RY2, PAH, PARP11, PARP9, PCCB, PCIF1, PCK1, PCNX3, PCSK9, PDHX, PDIA3, PDILT, PDXDC1, PEMT, PEPD, PEX6, PFAS, PFKFB2, PFKFB4, PFKL, PFKM, PFKP, PGS1, PHC1, PHGDH, PHKG2, PHTF2, PIGU, PINX1, PIP5K1B, PKD2L1, PKN3, PLA2G6, PLCB3, PLEC, PLEKHN1, PLTP, PMFBP1, PNPLA3, POC5, POM121, POM121C, PON1, PON2, POR, PPARD, PPARG, PPDPFL, PPM1J, PPP6R2, PRKAG2, PRKAG3, PRKAR1A, PRKCA, PRKG1, PROX1, PROX2, PRPF3, PSD, PSKH1, PSMG1, PSORS1C1, PSPH, PTTG1IP, PXK, PYGB, PYY, R3HDM1, R3HDM2, RAB11B, RAC1, RANBP10, RASIP1, RBM6, REEP3, RERG, RFX6, RMI1, RNF144A, RSPO3, RTN4RL2, SAPCD2, SARM1, SBF2, SBNO1, SCAPER, SCARB1, SEC16A, SERPINA1, SERPINA6, SERPINF2, SGMS1, SH2B3, SHROOM3, SIK3, SIPA1, SLC12A4, SLC13A3, SLC13A5, SLC16A3, SLC16A7, SLC16A9, SLC17A1, SLC1A4, SLC22A1, SLC22A2, SLC22A3, SLC22A4, SLC25A47, SLC2A2, SLC2A4RG, SLC30A8, SLC34A1, SLC35G2, SLC38A4, SLC39A4, SLC39A8, SLC43A1, SLC51A, SLC67A1, SLC6A13, SLC7A2, SLC7A5, SLC7A6, SLC9B1, SLCO1B1, SNF8, SNX13, SNX17, SORCS2, SP1, SP4, SPEG, SPTY2D1, SSBP3, ST3GAL4, STAG1, STARD3, STAT5A, STIP1, SUGP1, SULF2, SYN2, TANGO6, TBKBP1, TBX6, TCEA2, TCF12, TCF7L2, TDRD12, TENT5C, TERT, TFDP2, THADA, THOP1, THPO, TIGAR, TIMD4, TM4SF5, TM6SF2, TMEM101, TMEM147, TMEM258, TMPRSS11E, TNFAIP1, TNFAIP8, TNFRSF13B, TNKS2, TNRC6B, TNXB, TOMM40, TOP1, TOX2, TPM1, TRAIP, TRIM5, TRMT10A, TRPS1, TSNAXIP1, TTC39B, TUBGCP4, UBASH3B, UBE2L3, UBE2Z, UBXN2B, UGT3A1, UNK, UQCC1, USP1, VIM, VMP1, VTN, WBP2NL, WDHD1, WDR20, WDR72, WHR1, ZBTB38, ZFPM2, ZHX3, ZMIZ1, ZNF329, ZNF335, ZNF652, ZNF664-RFLNA, ZPR1
Column: mmc9.xlsx-ST8-Unnamed_12

Genes (8): GRAP, KIAA2013, LRRC14B, MGAM, MTHFR, PAH, PYROXD2, SLC5A10
Column: mmc12.xlsx-ST11-Unnamed_39

Genes (9): GRAP, HOMER1, KIAA2013, LRRC14B, MGAM, MTHFR, PAH, PYROXD2, SLC5A10
Column: mmc12.xlsx-ST11-Unnamed_43

Genes (7): DMGDH, LRRC14B, MGAM, MTHFR, PAH, PYROXD2, SLC5A10
Column: mmc12.xlsx-ST11-Unnamed_44

Genes (180): ABCA1, ABCB11, ABO, ACAA2, ACP2, ACVR2A, AFF1, ANGPTL8, ANKH, APOA1, APOA4, APOA5, APOB, APOC1, APOC3, APOC4, APOE, AQP9, ASCL1, ATG4C, ATP6V0A1, ATXN1L, BABAM2, BEST1, BRCA2, BUD13, C12orf43, C4orf17, C4orf54, CCDC93, CDK2AP1, CDKAL1, CETP, CFB, CHST4, CKAP5, CLPTM1, CPS1, CRIP3, CSTPP1, CYP27A1, CYP7A1, DAGLA, DCPS, DDB2, DDX18, DGAT2, DHODH, DHX38, DOCK6, DOCK7, DPYSL5, DYNC1H1, EHBP1, EXOC6, F2, FADS1, FADS2, FADS3, FAM24B, FCGRT, FKBP6, FNDC4, FOXA2, FTH1, FZD9, G6PC2, GAS6, GATAD2A, GCK, GCKR, GIPR, GPAM, HAVCR1, HERPUD1, HLA-C, HLA-DQA1, HLA-DQB1, HLA-DRA, HLA-DRB1, HP, HPR, HSD17B11, HSP90AA1, IFT172, JAZF1, JMJD1C, KANK2, KANK4, KL, KLHL8, KMT5A, KPNA2, L3MBTL3, LDAH, LDHAL6A, LDLR, LIPC, LIPG, LMO1, LPA, LPL, LRP4, MAFB, MAFF, MBD5, MCU, MOGAT2, MPHOSPH9, MRPL33, MTTP, MYO5B, MYRF, NAGLU, NAT2, NECTIN2, NF1, NR1H3, NRBF2, NRBP1, NUPR2, OASL, OIT3, ORC4, PAFAH1B2, PCSK7, PKD1L3, PLA2G12B, PMFBP1, PSMD9, RAB3IL1, REV3L, SCGN, SDC1, SERPINA1, SERPINA2, SERPINA6, SIDT2, SIK3, SLC16A7, SLC18A1, SLC22A7, SLC30A8, SLC38A4, SLC44A4, SLC4A1AP, SLCO1B1, SPATA31H1, ST3GAL4, STYXL1, SV2C, TAGLN, TBX21, TECPR1, TECTB, TIMD4, TIMELESS, TM6SF2, TOMM40, TRIB1, TRIM50, TRMT10A, TRPS1, TSG101, TSPAN16, TTLL4, TXNL4B, UEVLD, UGT2B15, UNCX, USP1, UVRAG, WFDC3, ZBTB40, ZHX3, ZNF318, ZNF335, ZNF408, ZNF512, ZPR1
Column: mmc13.xlsx-ST12-Unnamed_36

Genes (70): ABCA1, ABCA9, ABO, ACSS2, ACVR2A, ADH1B, AFF1, ANKH, APOB, APOE, BCAT2, BRCA2, CCDC93, CDKAL1, CETP, CPS1, CYP2W1, CYP7A1, DOCK7, EHBP1, EXOC6, FOXA2, G6PC2, GCK, GCKR, HLA-DQA1, HMGCR, HNF1A, JAZF1, JMJD1C, L3MBTL3, LDHA, LIPC, LIPG, LMO1, LPA, LPL, MAFF, MARVELD3, MLXIPL, NAT2, NF1, NPEPPS, OIT3, PAH, PLTP, POR, PSPH, RAPSN, SERPINA1, SLC16A10, SLC16A7, SLC17A1, SLC30A8, SLC38A4, SLCO1B1, SPEG, SPRYD4, ST3GAL4, TCF7L2, TECPR1, TIMD4, TM6SF2, TMPRSS11E, TRIB1, TRPS1, TUBG1, VEGFA, WDR20, ZBTB40
Column: mmc13.xlsx-ST12-Unnamed_37

Genes (327): AARS1, ABCA1, ABCA6, ABCA8, ABCA9, ABCB11, ABCC6, ABCG8, ABO, ACADM, ACOT11, ACSS1, ACSS2, ADCY5, ADGRV1, ADH1B, AFF1, AKR1C4, AKT1, ANGPTL8, ANKDD1B, ANKH, APOA1, APOA2, APOA5, APOB, APOC1, APOC4, APOE, APOH, AQP9, ARHGAP10, ARHGEF3, ARID1A, ASGR1, ASH1L, B4GALNT3, BCAS3, BCAT2, BCL11A, BCL7A, BLTP3A, BMAL1, BMP8A, BPTF, BRCA2, BRWD1, BTNL2, C10orf88, C4orf54, CARMIL1, CCDC38, CCDC93, CDKAL1, CELSR2, CERS2, CHLSN, CLTCL1, CMIP, CNPY3-GNMT, COBLL1, CP, CPS1, CPT1A, CSNK1G3, CTSB, CTSS, CTXND2, CYP26C1, CYP2A6, CYP2W1, CYP7A1, DAB2, DBT, DDX56, DHODH, DHX38, DNAH1, DNAH10, DNAH11, DNAJC13, DOCK6, DOCK7, DOK7, DPEP1, EFCAB13, EHBP1, EIF5A, ERLIN1, ETV5, EXOC6, F2, FADS2, FAM117B, FAM227A, FAM234A, FBRSL1, FDFT1, FOXA2, FOXO3, FRK, FRMD5, G6PC2, GABBR1, GALNT2, GAS6, GATA4, GCK, GCKR, GCSH, GFI1B, GKAP1, GLDC, GLIS3, GLTPD2, GPAM, GPR180, GSTA5, HCAR2, HCAR3, HGFAC, HIC1, HK1, HLA-DQA1, HLA-DRB1, HMGCR, HNF1A, HNF4A, HOXD11, HPR, HRG, HROB, IGF2R, IKZF1, ILDR1, ILRUN, IMPA2, INO80, INSIG2, INSR, ITIH3, ITIH4, ITPR2, JAZF1, JMJD1C, KCNQ1, KCTD10, KIF27, KPNB1, L3MBTL3, LARP4B, LDHA, LIPC, LMO1, LPA, LPL, LRP2, LRRC14, MACF1, MACO1, MAFF, MAMSTR, MAP1A, MARCHF8, MAST3, MED24, MIDEAS, MLXIP, MLXIPL, MMAB, MPP2, MSRA, MTARC1, MTTP, MYLIP, MYO1F, MYO1H, NDRG2, NEIL2, NEURL4, NF1, NFATC1, NINJ1, NME7, NPEPPS, NR1H3, NRBF2, NRG4, NYNRIN, OIT3, OR5V1, OXCT1, P2RY2, PAH, PCIF1, PCK1, PCSK9, PDIA3, PDILT, PDX1, PDXDC1, PEPD, PEX6, PFKFB2, PFKL, PFKM, PFKP, PGS1, PHGDH, PHTF2, PIGU, PINX1, PIP5K1B, PKD2L1, PLA2G12B, PLEC, PLTP, PMFBP1, PNPLA3, POC5, POLDIP2, PON1, PON2, POR, PPARG, PRKAG2, PRKAR1A, PROX2, PSKH1, PSMG1, PSORS1C1, PSPH, PSRC1, PTPRJ, PTTG1IP, R3HDM2, RAB11B, RANBP10, RASIP1, REEP3, RNF144A, RSPO3, RSRP1, SAMD4A, SBNO1, SBSN, SCARB1, SERPINA1, SHROOM3, SIK3, SLC12A4, SLC13A5, SLC16A10, SLC16A3, SLC17A1, SLC1A4, SLC22A1, SLC22A2, SLC22A3, SLC22A4, SLC25A47, SLC2A2, SLC30A8, SLC34A1, SLC35G2, SLC38A4, SLC39A4, SLC43A1, SLC67A1, SLC7A2, SLC7A5, SLC7A6, SLC7A9, SLCO1B1, SNX13, SNX17, SP4, SPEG, SPTY2D1, ST3GAL4, STAG1, STARD3, SUGP1, SULF2, SYN2, TANGO6, TBKBP1, TCF7L2, TENT5C, TFDP2, THADA, THPO, TIMD4, TM4SF5, TM6SF2, TMEM147, TMPRSS11E, TNFAIP8, TNXB, TOMM40L, TOP1, TRIM5, TRMT10A, TRPS1, TSNAXIP1, TTC39B, TXNL4B, UBE2L3, UBE3B, UBXN2B, UGT2B15, UNK, USP1, USP4, VEGFB, VTN, WDHD1, WDR20, WDR72, YDJC, YOD1, ZFPM2, ZHX3, ZNF335, ZNF664-RFLNA, ZPR1, ZSCAN31
Column: mmc14.xlsx-ST13-Unnamed_11

Paper: PMC12008806
